Gene lists read by software from the paper's tables and supplementary files (Rummagene). Names were converted to human gene symbols, whatever the organism studied; row order is not kept.

Genes (770): MYO3B, FLT1, MTOR, SAMTOR, FAM135A, FHAD1, GNAO1, USP11, OR5I1, ITIH2, SLC17A9, FAM163B, NENF, MCUR1, KRT6C, BTBD9, OR2T4, RSF1, CCRL2, PTX3, RAB8A, CLEC11A, ZNF275, SFMBT1, EBF2, PARP2, ASIC4, PIGR, FEN1, NIPBL, SMARCA1, DMKN, ACOX2, ZNF678, GABRA6, CHAC2, CFHR4, VSIG10L2, ASIC2, F13A1, PSMD2, CFAP46, SLC9D1, PCSK6, APOC1, SMCO2, CCDC50, ARHGAP24, WDFY4, HAPLN3, GID8, ST8SIA2, ICMT, LUZP2, PCOLCE2, NPR3, KRT84, CACNA1B, LRRC37B, PATL2, TERF1, ZNF124, DDX27, ADTRP, PIWIL4, TFPI, NEK11, GPM6A, TDRD1, ATP6V1C2, HJURP, ZWINT, ST3GAL3, PDZD2, RALGAPB, NTRK3, COL4A4, SBNO1, SV2A, KIR3DL3, THEM4, LHX4, H2BC1, PRDM15, COG2, UPF1, TTC16, SELENOT, VPS35, CNBD2, TM4SF1, MB, AZU1, ZNF215, GFM2, DGKG, AKAP13, IL1R1, RTN2, OR10J1, PEG10, VASH2, LTBP3, MAGOHB, SLC7A4, IL17B, HBEGF, SLC24A3, TMEM82, ZFYVE28, KCTD20, CEP128, XAGE1A, RIF1, IGFBP2, RRAGB, WBP2NL, ITGB1BP1, ZC3H12D, WASHC2C, XPO5, CAMK2A, NCAPG, SLC10A1, CUTC, LAMTOR1, SAT2, TMEM45A, AP3B1, MAP3K13, FRMD3, FCRL3, MTURN, PRODH, COL17A1, GPATCH4, DEF6, SAMSN1, PLAGL1, ZBED4, CD9, SYN2, CAMK2D, AASDH, TRIO, KCTD9, HCCS, LHFPL6, GRIK3, BBS9, ATP1B4, METTL6, LCN2, GP6, PLA2G12A, POLR2D, ZBTB1, ALDOC, HIRA, FUT9, AQP12A, CTNS, TEAD3, TMEM9, ETNPPL, MROH1, TRPM4, ZNF567, GAB4, RIMS1, ESYT3, RGPD6, ZNF780A, VSIG4, CLEC1B, ABCA6, ATP9A, FANCI, IGF2R, FNBP1, SPPL2B, UBQLN3, ZNF785, DACH1, ZNF431, CLSPN, GNAT1, AQP10, KLHL14, NOL4L, MYCBP2, ATP9B, EPO, CDC42EP3, MOCS1, OR10Z1, GUCY2C, ARRDC4, FILIP1L, NRSN1, INF2, ZBTB32, JUNB, ABCC10, OR6K3, NUDCD2, ISM1, F12, ITFG1, SELP, DBT, ABCC9, METTL24, IFNW1, MMP1, FBXL2, CD163, NINL, CAMK1G, FAS, SPATA46, HMMR, TMEM209, TACC2, LAMTOR3, TMEM108, HYI, ATP8B4, TPM3, CCDC106, PLB1, CSTL1, PNMA1, DPP10, UVSSA, C14orf39, SAPCD1, AP1S3, SPANXN2, ZNF284, PPM1H, OR5B3, KCNN3, MPC2, RTL8A, DHH, CYB5R2, MID2, MAP3K4, LACTBL1, SOBP, TSLIG3B, PDLIM1, VAT1L, CSF3, SETD6, ZACN, TIGD7, ALDH1A1, HSD3B7, MYB, ABCC4, TMEM26, INTS4, SKOR2, SGPL1, ACVR1, PIP4K2C, PNMA5, ZNF791, LAPTM4B, PEX26, KLHL40, PLS3, SIPA1L1, L3MBTL3, GNG14, ELFN2, PDIA5, EIF4G3, SLC9A7, PBK, CSMD2, ESAM, PDYN, HDAC9, RAB27B, SYNGR2, CFAP298-TCP10L, RRP9, KIF5A, ZNF454, MMP26, MAPRE1, CRYZ, CHCHD5, B4GALT7, VAMP4, ARHGAP36, CLHC1, RETN, KRT32, SPIRE1, FAAP20, SYNDIG1, SFTPB, SEMA4F, NUP133, GSTM1, HNRNPH1, BAD, MAPK13, KCNE1, CENPE, WDR87, NPPA, BCAR3, E2F1, MGAT4D, SPTBN4, RAB7B, BPIFB3, SIRPD, CRTAC1, PCDHA6, ROR1, STX1B, HEMK1, FAM20A, MAMLD1, ARHGAP6, NAT9, ADGRG5, PMS1, PRKG1, RFPL3, SLC7A14, OR2Z1, HEXB, ZNF112, KLF6, WFDC1, RSPO3, TRAF4, GLYATL1, BCAN, RPS17, AMPD3, RP1L1, B4GALNT4, RSPO1, CACYBP, CACNB2, KIF2A, CARNMT1, LRRC2, VCY, LIMS3, TM4SF19, TBX3, CD300LB, CSNK1A1L, BCL11A, PXN, FGF14, OR5D14, PTPN1, TDRD6, SPX, SPINT2, TFF3, AKAP14, TREML1, ARHGAP44, SETBP1, FRG2C, HPR, RGS9, EGF, TMEM182, SLC2A5, MGAT4B, OLFML3, SPAG11B, MED19, PLEKHM3, FGD5, C2CD2L, MARCHF4, ECM1, EMC6, FRS3, CPED1, CEACAM1, LRRTM2, MS4A3, RDX, SCN8A, MYO1D, RGS5, LIMS1, ZC3H12C, CETP, PCCA, TIMM17B, MXRA7, RAB40AL, WDR33, SSH3, KDF1, PHKA1, EPHX2, TMEM39A, TTLL2, FGF13, GAREM1, TERF2IP, LTBP1, GBP7, OR13A1, RNF166, JAM2, CCDC148, PARVB, PPP1R13B, PPIP5K1, RAB4A, SPSB1, CIBAR1, VMA21, C5orf63, ALG1, SPACA1, LEPR, F2RL3, LRRC39, AK8, KIF13B, BTD, CREB3L2, FURIN, TBC1D1, TMEM168, DCDC2C, CLRN1, ZNF468, CHST10, IL36A, DISP1, BPI, ZSWIM9, AQP11, OIP5, GARIN1A, BEAN1, CPSF2, CXCL10, HRH4, CNGA2, DEPDC1B, SRPK3, QRSL1, SCTR, MUC21, GGA2, CROCC2, ATG9B, METTL16, RANBP2, OR6V1, CALD1, FMOD, FSD1L, OSBPL5, TMOD2, SLC5A1, NOPCHAP1, NIM1K, ATP7B, POTED, TRIM37, UGT1A6, TYMP, C17orf67, KALRN, SMYD1, BEX3, ANKRD33B, PRR35, VSTM5, NPY5R, CLEC2D, ACOT8, ZBTB43, LRRC9, BICD2, GNB3, CCDC93, DENND5B, MAGEB10, PDZRN3, RNF150, SPMIP6, CIROZ, KIF17, LOC102723382, CEP89, LAMTOR2, DYNC1LI1, RAB32, MEIOB, PLSCR2, LAG3, APPL2, CDK14, B4GALNT3, FBXO31, ZNF233, CHRNA2, BTLA, WNT3, SEC63, CTNNBIP1, LARS1, ARHGEF10, PAX9, WNK2, ATP23, ANKRD62, NFATC3, PCDHAC1, FCER2, SH2D4B, PCDH9, PAX6, FOSL1, RCAN3, PLGRKT, ADH4, PVRIG, TCEAL7, SLC16A3, DOCK2, FAM13B, KRT13, TMEM232, TCN1, ROR2, KDM6B, COL9A3, NSUN4, SLC25A41, OR4F21, ANXA10, ARHGAP18, DNAAF10, HEATR6, PKD2, ERICH2, MAGI2, KCNJ8, PRSS37, MUC16, ZNF821, XYLB, PABPC1L2A, GAS2L1, INHBA, CXCR3, VWA5A, GCSAML, DTX3, MCM6, GON4L, SRY, DSG1, CNTNAP3B, AAR2, CNTN4, SEMA3A, SIAE, CRAMP1, HAUS6, RAD51D, HP, SRRM3, DDX53, GALK2, CHIT1, PCDH11Y, ALPP, SRGAP2, SCUBE1, LEKR1, DNAJC11, TLE7, KLF10, ARMH1, CCDC192, SLC25A43, DPYS, ELMOD1, YPEL1, THSD7A, ADAMTS14, CCR5, SLC6A4, RAMP1, SH3BP4, FMC1, DCAF8L1, TIMD4, SERPINA4, PHF20L1, PLEKHM1, HSPA12A, CROT, FTCDNL1, RNF208, MBNL2, HCN1, HS3ST1, CRYM, ZNF420, PIP5K1A, SEPTIN2, TCF4, TBC1D22A, ATF7IP2, CEMIP, NCOR2, PMP22, RSPH1, SMG8, FFAR1, PTAR1, INPP5D, PRH2, CDC14B, NLRC4, SYTL4, CDO1, FAM151B, EFHB, DEFB128, ZNF652, SERPINI2, CTTN, CEACAM7, MCEMP1, NCS1, PTGS1, CDADC1, GTF2H3, SACK1G, CD200, BTN1A1, TPH2, CAMP, IL4, HCN3, CCDC167, UCP1, CCNG1, FAM234A, DTHD1, SMIM13, TPPP3, CLDN4, HIPK2, TMSB4Y, CCDC7, CLEC2L, ETV1, PRKAR2B, FAM24B, TMEM131L, SH3BGRL3, DMRTA2, FAM194C, KIAA1586, CCDC185, CD248, MAGEA9, CCDC18, C10orf67, SETDB1, WNT8B, ZNF705G, TTC7B, PYGO1, SLC25A20, KCNK5, ANKRD20A1, HCLS1, ZC3H4, PPARG, YWHAH, ITGA2B, SLC27A1, GLIS2, FBXL17, DGKH, NSF, SPEF2, ADGRA3, LRRC34, LYPD1, TCOF1, TYMS, GCH1, C1QL4, C3orf62, DIO2, RAD54L, MSL3, OBSL1, SLC66A2, CEACAM6, HLA-DOB, SLC35A1, LY6G6F, RASAL3, EEF2KMT, ARL9, PGRMC1, ALKBH8, MOB3C, LAS1L, VAV3, GJB3, RHOBTB1, COL27A1, TNFRSF13C, ANTXR2, IL19, EFHC2, ENPP3, FOXO6, KIRREL1, CAPN11, CHRAC1, CDK1, EPHA5, MSN, FOXI1, YTHDF2, PCDHB16, SOCS2, CBFA2T3, HBA2, TBC1D8, WDR5B, TSPAN12, FEZ2, CCL21, ACKR5, SLCO1B3, BIRC5, FAR2, INPP5F, SORCS3, MALRD1, HECTD2, CLDN10, LARP1B, FAM171A2, SUPV3L1, SEC24A, PROS1
Column: 41440_2025_2164_MOESM4_ESM.xlsx-14_TWAS_H_140_90_Twin_pair-GeneSymbol

Genes (933): RTEL1, KRT10, ADGRL2, SLF2, PTTG1IP, MGAT5B, CXCR3, ZNF561, UQCC1, CA7, CD40LG, ILF3, VSNL1, SHISA9, SMIM13, KMT2A, OFD1, OSTM1, MEIS2, NICN1, SPATA6, GPR151, PRPF18, CRY2, AHSA1, PEX11B, VSX2, GPSM1, NF2, ELP2, FAM13C, HMGN2, STAG3, TMEM229B, CNNM2, VDAC2, SNRPN, OR6C75, B4GALT2, SMG7, ARHGAP33, VGLL4, CBFA2T3, SETD3, TRIM3, LIMD1, TJP1, FBXO39, ANK3, USP19, ACD, PCDH10, STON1-GTF2A1L, IL36R, PLA2G2C, NFYC, PARD6G, SLC9A3, UBTD2, NFATC2, MAP2K7, CALU, PYCR2, SSC5D, ADAMTS13, SLC38A6, MYH9, CCDC190, SLC36A3, NECTIN3, FN3KRP, KHNYN, DAAM2, SIN3B, ELMO1, CTNNA3, MIEF1, SNCB, FAM221A, CLCF1, C19orf25, HSF1, PLET1, CYP19A1, HSF4, EIPR1, IPO13, KIF5C, PLEKHG1, GDF11, CLDN12, RELN, DHX34, HS2ST1, MTRR, PRRG3, KBTBD4, ZNF234, JAK3, CSTF2T, ZBTB7B, GRM5, TP73, FAM133A, PPP1R12B, PTGR3, MYO9B, PTPRK, SRSF11, TUBA1B, WIPF1, SLC35E1, SPG7, DHDDS, STAG1, CCDC88B, RHOH, KDM2B, C9orf85, TSLIG1, NPNT, CAMTA1, ELSPBP1, CHAC1, TBC1D2, KCNAB2, ZEB2, IGFBP5, XRCC3, WAS, RIMKLA, PIF1, ZIK1, ARMCX4, DST, SEMA6D, MEIS1, SLC1A6, SIRT7, FGR, FCRL3, RASGEF1A, RBPMS, COG5, SPEF2, ZUP1, GSE1, HNRNPH1, PRKRIP1, FAM149A, TUBG1, LSM2, HOXD11, KIF6, FANCD2, IRAK3, ARHGAP32, CORO1B, TLR7, CLDN9, TBXAS1, SH3BGRL3, STOML1, RORC, FAM193B, NEXMIF, ICMT, DLX5, GDA, RANBP3, TBC1D13, DDX28, APMAP, GPATCH3, CRTC3, KMT2E, SULT4A1, TTK, SLC30A3, HACD2, TRIQK, HYDIN, FBXW9, CATSPERB, CHST12, THBS1, C17orf107, RAB4B, RBMXL3, ZFYVE21, PAAF1, NOS2, ETS2, LENG8, KAZALD1, KRTAP5-8, GSPT2, SNAP47, CLSTN2, SLC9A5, DSCAML1, TP53AIP1, AK4, PCDHGA8, GAL, TRAK1, NRIP1, STARD4, RBCK1, FANCI, CREM, PADI4, SHE, HVCN1, POMGNT1, RNF38, BKGD, EEF1AKMT2, C15orf61, ZDHHC5, SLC35F3, ALS2, SLC27A1, PI4KB, SCPEP1, INSYN1, OR51D1, DUSP12, TUBA1C, CIRBP, COBL, SOX30, ZNF101, NDUFS2, BCAR1, IL1R1, POLE3, A1BG, COPG1, LYPD3, TMEM178B, DTNA, MRPL16, PLPPR5, PPP1CC, SLC61A1, SRPX2, TCF7L1, BLTP1, REXO4, DROSHA, DRC8, TBC1D30, ZFP62, CCSER1, GLT8D1, ECHDC1, TNNT3, TTN, ASAH2, DYNLT3, TRAPPC6A, LTB, SIRT6, SEC14L3, PIGM, RFPL4B, SH2D3C, RNF183, CCT4, ZNF674, ARRB2, COLEC10, PXN, RAD51D, CYTH3, AGAP3, MEIOC, GCSAM, ANP32A, CBX2, HBS1L, TBCB, MBP, RTN3, HES6, PLSCR2, BRK1, PTPRG, C14orf119, PCDHA5, ERN2, PPFIA2, TIMM9, SIAE, TCHH, TSPAN9, HNRNPM, DUOXA1, BLCAP, BTN3A1, C2orf92, SCNN1D, NMT1, GHITM, SALL1, SGPP2, CLEC4D, MAST2, ZNF672, UBXN11, C20orf96, FGD4, MLLT1, CD84, GRAMD4, PIGN, ZNF207, NREP, CENPT, DOCK2, NDUFB1, PIEZO1, DEPDC5, YTHDF1, MAP4, GLIS3, CC2D2B, SPAG17, PDLIM7, DIMT1, KRT17, TOMM34, SAMD5, AFDN, GATA4, CFD, HIP1R, MYCN, FRMD8, RIOK2, NSMCE1, DSC3, MRPL18, S100A1, PAX3, PLEC, ADAMTSL2, POLM, HNF4G, FAM24B, CGREF1, NUDT9, SUPT20H, PPL, GRIA4, GAR1, CFP, BTBD8, EDEM2, ZSCAN25, RUFY4, KCNH7, UBE2D2, DGCR2, GATA5, NDRG2, TRAPPC4, CDK5RAP1, UNC13D, DCPS, ZFAND3, EPB41L3, ARHGAP23, PCSK6, TXNL4A, ATP4A, ZNF689, ERFE, HRK, FBXO44, PRICKLE2, HOXA5, L3MBTL2, HS3ST4, MRPS6, PTP4A2, COL17A1, MOK, ABCB5, CDC42BPA, SH2D4B, BRD3, XYLB, HYOU1, MOSMO, UPRT, RPS12, ECHS1, TLK2, FAM76A, ZSWIM4, ESM1, PAPPA2, DIAPH3, RPUSD2, BCL2L2, MMP15, FOXC1, RNF212, POLR1C, FCHSD2, GRIK1, BRS3, ZNF598, PDE10A, SLC11A1, PPP6C, CAMK2A, DYRK4, CLEC1B, RSPH9, NTN4, NFKBIB, DCLK1, NUDT16, MFAP3L, TNRC6B, DEXI, MOBP, SLC15A1, THUMPD3, SIGLEC9, AGER, KDM1A, VSTM4, SMIM3, SLC25A19, SSPN, DENND1A, RING1, CCDC102B, POLD2, URB2, NHSL1, DAP3, ADM, VPS37C, ZSCAN30, ZC3H14, ACIN1, TSC22D4, HAUS6, C12orf76, CYP4F8, FMNL2, FERRY3, PSTPIP1, NPSR1, CATSPERQ, HAL, AHI1, ADAMTS2, KALRN, SMOC1, TMEM204, SCRN3, STX10, ARHGEF1, TADA2A, EBF1, DDI2, NEMP2, PEX10, THRA, TAGLN, ABCB7, SNAPC4, TGM4, SCARB1, RGS7, NXNL2, POU5F1, LRRFIP2, ID3, WT1, DNAJC15, SLC6A12, SFTPA2, LIF, GRM2, PXMP2, CLSTN3, JAKMIP1, ZNF160, CLCN7, CAPN9, EIF4B, GDPD4, DNAJC13, TTC7B, SYBU, SLC6A3, WDR19, XKR4, COL6A2, ZNF619, SIMC1, ENTR1, TCP11, ZNF608, CROCC, CYP11B2, HOXC13, VCAN, MRPS18B, DGLUCY, PRAM1, NFKBIL1, PHF8, MARK2, MED12L, OR8D2, FDX2, PTPN9, BEST3, HOXD9, SP140, TMEM151B, SEC31B, MAN2A1, BEST4, LRIT2, ZNF177, ZNF135, CPLX3, CIC, DRC11, CLEC7A, VPS26C, UMPS, LST1, RNFT2, EMC8, IRF2, FGF11, LYPD6, PRDM8, GDNF, UNC5C, ZNF497, CLEC19A, NFS1, IL4R, ASPSCR1, FBXL16, HMCN1, PEX6, MRPL19, NBEAL2, TCEA2, PYCR1, ZSCAN5A, PTPDC1, ADGRF3, CAMK2G, NFKBIZ, RMND1, NOL4, MCM9, CCDC184, FAM219A, MBD1, NR4A2, SUPT3H, ESR1, THAP11, SPEF1, ING5, KCNMB4, SLC4A8, TRAPPC8, RAP1GAP, RCC1, TMEM229A, ACTL10, FBXO22, PTCH2, RGS7BP, BCL2L11, FADD, ADAMTS4, GNAS, CADPS2, ACTN4, RTBDN, PDLIM3, NEURL2, MAFK, PLPP1, CFAP77, MAP3K8, HOXC9, THBS3, KAT5, ZNF385D, NELL2, ZFP69, KDM4B, LRRC8A, TMEM235, ATP6V1B1, CAMK2D, WNT3A, UACA, CHP1, PML, APOA1, PPP1R8, LETM1, UTP4, PTGFR, CPSF3, ADAM18, LEUTX, UNC93B1, ADPGK, LRRC46, RNF135, TAPBP, LASP1NB, SAPCD1, KNDC1, ABTB1, MEFV, NXT1, TACC3, ANKAR, TAOK3, ZNF449, SH3BP4, CTHRC1, TRRAP, C6orf141, SORCS1, HHAT, SLC16A10, FAM53A, SOX13, SLAMF1, ZNF691, PHC1, SLC12A2, LHX8, RP1L1, KCNA2, ZFTRAF1, ZNF551, MTM1, CAPZB, SLC2A11, PAXBP1, KCNK10, ITGA8, HM13, MBOAT2, MSRB1, KLHL11, TEX13A, GLYR1, SLC35A2, TRNT1, RAB43, KCNC4, STMN1, RGSL1, PACSIN1, PLEKHG4B, PTGER3, IL22, DISC1, SMARCC1, KIF26B, KCNQ1, DMAC2, HIP1, PPP3CC, DMRTA2, SLC35A5, ATP9A, KIRREL3, ARHGDIG, KIAA1217, LAPTM4B, ALDH3A1, SIRPB1, CFL1, RNF34, GOSR2, NAPSA, IRX3, PDHA1, SERINC2, TMEM212, PLIN3, NEK11, THSD1, IGHMBP2, SAE1, BTBD9, DCAF15, TPO, DYNC2LI1, TRAF2, SELENOV, MMS19, NAV3, KRTAP10-5, NPW, AGBL2, TRIM4, TSR1, POU2AF1, EDN3, GRHPR, PER3, CYP26C1, MSRA, PAPSS1, CPLX1, CRK, SHANK1, PIAS4, BMPR2, PDZD2, MAP4K2, LMNTD1, NSMCE2, MGMT, SLC12A5, USF2, SSC4D, ACAN, HDGFL2, GRIA3, ENAH, C1QTNF9B, HLA-DPB1, WDR70, DIDO1, HADH, CFAP46, CELF5, COL9A1, TMEM230, FANCE, FAM181B, BMP3, BLOC1S1, ARL4A, TPST1, OPA3, LRRIQ3, KCNG3, CNN1, DCST1, ZDHHC13, KRABD2, NUDT6, F10, TMEM182, FAM217A, SLC9B1, ZNF398, CD2, VMA12, PTCD1, ABCC10, GDPD5, RBL1, GSN, MYC, RPS3A, ATP2C2, ZNF584, MKI67, EGR1, ETV1, ADORA2A, GATM, GGT1, MICAL1, RAI1, XYLT2, ALDH4A1, HAPLN1, GRHL2, ACADVL, SKOR1, ACKR3, AK9, MPRIP, CDK5, LMX1B, TMEM109, TMPRSS11A, KRT20, KCNH6, CYP2C19, CRCT1, PRKCZ, IER2, WDR45B, WNT7A, KRTAP10-4, PIK3CG, ZNF710, OR6X1, TXNL4B, TF, PRDM16, THOC6, CABIN1, PRDM15, TNFSF13B, SERF2, NT5DC3, BBC3, CPSF6, NPY1R, SLITRK5, ADAMTS7, SAMD12, EFCAB12, TGS1, PCDHGB1, NHS, SPRY1, HERC2, TRIM41, ZNF630, CTNNBIP1, MMADHC, ISG20L2, TIMCC, FAR2, BORCS6, PCYT2, ATG10, S100A11, IMP3, CHD1L, ZNF805, KIF19, ARRDC2, SGCD, CETN3, RMP64, FLNA, PSAPL1, SPATA22, QRFP, FZD8, SRRM2, PRAG1, BRD3OS, TNPO3, KLF2, WFDC8, BCAR3, EPB41L1, RPN1, SLC26A11, DERA, PSMG4, THOP1, TSEN54, GMDS, PCDHGB4, ADGRA1, ZFP64, CCER1, TXNL1, GRIP1, IRF5, CBX7, XIAP, ZC3H11D, TAF4B, VASP, ABHD12B, LGMN, C22orf39, DPF3, LTA4H, PIGZ, ZNF48, GRB10, BUB1B, MVB12B, SUSD4, TRAPPC1, ARID1A, PCDH12, TMEM248, FERD3L, MAZ, ZNF853, NFKBIA, ETFBKMT, ETV6, FAM124B, PCDH8, PCDH15, CDH13, PITX2, PRKDC, OVCA2, TXNDC15, KIAA0319L, GPR17, TAS1R1, CDK13, BEND4, SPIDR, DTWD2, SNRPD3, PLRG1, CYP24A1, ZNF511, LYRM9, DNAJC9, SUMO3
Column: 41440_2025_2164_MOESM5_ESM.xlsx-3_8_list_of_a1_and_a2-Incident

Genes (701): VGLL4, FBXO3, KIF21A, UTRN, L3MBTL2, ANKRD24, LRRC27, ZNF584, PSME3, GLIS3, HEATR5A, FGF6, PIGM, CNN1, STX18, PLCZ1, MS4A2, LSM14A, UVSSA, DNAJB7, CCDC63, TPM4, ITGB3, CDK5, LHX3, ZNF551, SDHA, PARVB, UBE2C, PGGT1B, CREG2, CDK3, VIL1, NOAZFP, DNAH12, DNM3, ACTB, CCNY, POU5F1, SDC1, DSC2, RHOBTB1, ORC3, BBOX1, CSMD2, STPG4, PTPRJ, SEC14L2, SLC38A6, NNAT, ENTPD4, CCNG1, NATD1, TUBB, CRYZL1, NUMBL, MSR1, KCNMB2, NNT, C1orf198, CMTM5, PDE4A, RMP64, GALC, CXCL6, ACKR3, SBDS, PCBP2, CRACR2A, DNAH6, SHMT1, ABHD12B, RBL1, PIWIL2, ITGA5, AHNAK, HDGFL2, AIG1, GP6, TCEA2, PMM2, UTS2B, TMPRSS4, TSC22D1, YPEL4, CFAP46, CITED1, SLC2A11, PHF14, CCND1, SPATA2L, GEM, PPP1R16B, AGAP1, EXOC3, ZNF438, SLX4, KDM5B, ZNF48, ZBTB37, C14orf119, SLC22A9, C12orf75, TRIQK, ATP8B2, AUTS2, CPLANE1, CYTL1, NAA50, ANKRD33B, C20orf96, AGO2, TVP23C-CDRT4, UNC13D, HM13, GAREM1, RALBP1, HNF1B, CLSTN2, NOVA1, PSMD4, MAPRE2, AGGF1, CAPZB, KRTAP22-2, HSPA2, NFKBIL1, IRS1, MASTL, UMAD1, TBC1D22A, TAF1A, HDAC9, ITGAX, RGS7BP, CD8A, LURAP1L, ZFAT, ITIH5, SAXO2, AADAT, CEP120, MCEE, GEMIN5, RASSF5, SLC26A2, PPP1R9A, NPHP3, PEX6, EDAR, PEA15, MCF2L, PHF6, CIMIP5, MTR, CXCL14, COG5, COX10, SPACA6, SLC35F3, DYNLRB1, ATP10B, CHKA, ADGRL2, UACA, SNRPN, HEMK1, OTUB2, GRAP2, POU2AF1, ADAMTSL3, PLEKHG4B, SPARC, RPSA, MUC19, BEST4, TUBB1, CFAP74, STAM, WNK3, VWC2, SELENOH, TEX46, ADAMTS3, ZNF470, CIMAP3, GLT8D1, MYH9, SH3BP1, CCDC149, DHX9, SMC1B, HPN, MMS22L, FGF9, PCSK1, MYL9, ASH1L, HCRTR1, KBTBD2, ABHD4, PCDHGA7, TRIAP1, SLC6A1, THBS2, GRM6, HIVEP2, ADGRA3, DNAAF5, FLNA, PTTG1IP, SV2B, TTC24, TLE4, LVRN, TNFRSF9, KCTD10, EPX, PPP4C, P2RY12, BUB1B, GAB3, KMT2E, XAB2, JRKL, CMIP, PSCA, COL12A1, PXMP4, SLC10A4, LETM2, SLC9A3, STAR, KL, ZNF658, CD81, ENO4, MYBL2, CTHRC1, HOXD8, ROCK2, BANF2, DACT2, MSI2, CTNNA3, RPN1, PUS3, YLPM1, SKI, DDI2, HOXB8, TDRD1, SPSB1, MRPL36, TET2, ZNF345, FILIP1L, RSRP1, CATSPERQ, SEMA3A, SLC7A14, CD28, ZNF710, DIS3L2, AFDN, RAB28, SH3RF1, CEPT1, CCNF, DAOA, ECM2, PSD2, SIRPB1, PARD3B, C8orf33, SHISA9, TMEM177, CASP10, AGBL4, VIT, DAAM2, YIF1B, CTTN, SUPT3H, RPP30, CASK, KCNIP1, CTDP1, WT1, GRID1, C11orf96, ZNF20, PCSK6, HS3ST1, ZFAND4, FBXO17, ZNF844, DDC, IL4R, CCSER1, HOXD11, SH3BP4, SETD7, GNAI1, SNAP47, SQSTM1, THBS1, PTCH1, C2orf92, SIRT7, ALDH1L1, GALNT10, PCP2, FGF20, ADGRF3, AK2, SPATA6, NRP2, CENPM, CNOT1, COBL, NRGN, KIF19, RNF183, NIPAL4, DONSON, DDX42, SERBP1, APLN, RAB37, CEBPD, SERPINA3, ATP6V1B1, CDC42EP4, KHDC1, SYNDIG1, CDC45, KIF3A, GABRG2, PTP4A1, RHOB, OR2B2, VANGL2, ANKS4B, DCAF1, AJAP1, CTXN2, ZP1, ANP32E, LPAR1, BTBD19, GFRA3, RNF216, AHRR, SNTG2, USP33, VANGL1, TGFBR3, ADAT3, LRRIQ3, RET, SLC5A11, ATL1, GP2, LIF, SOBP, TDRP, DIABLO, PTP4A2, PTGES3, ACRBP, IPO5, FLRT2, HAVCR1, FANK1, ZBTB44, SCARF1, PROB1, IL25, SFN, DUOXA1, CBX5, ARHGAP35, RPL7A, ACBD5, NKX2-4, PYGO1, ANKRD31, ARHGAP32, TBC1D19, CTDSPL, PPP4R2, SLC17A6, TBX1, DNAH17, ZNF577, GP1BB, RADIL, LRRC70, GRAMD1B, F11R, EPHA7, GMDS, NKAIN4, CRYBA1, COX4I1, KRTAP4-11, KCNJ6, BAZ1B, SYT1, TSEN54, EXOC7, FKTN, CD84, ARHGEF25, CNOT4, CARMIL1, SLC22A11, FAM135B, PSMD9, PRKN, PLBD2, SDCCAG8, KLK2, ZFHX2, ADTRP, CCDC141, MPIG6B, FRMD5, GABRB1, CDC20B, MTHFD1L, TGM2, WIPF1, FRY, SNX27, HDAC8, CLCN7, KMT5A, ZNF627, PDLIM7, RTN2, ANKRD29, DYNC1LI2, ZNF280D, CDV3, PIGZ, METRNL, FOXRED2, DORIP1, NRG3, PLEKHM3, PRIMA1, PAQR4, TNRC18, GPR37L1, NYNRIN, NADK2, FCAMR, MORN3, RNF151, TEP1, VSX1, MYO5A, LY6G5B, TTLL11, CLEC16A, PER3, TPP1, KMT2A, NIM1K, GLYCTK, SLC6A19, CUX1, ZNF439, PRSS37, CYP19A1, KIF20A, NRIP1, GPER1, SDAD1, PAOX, DSC3, ZNF705A, TSPYL5, SCD5, TMEM209, SMC1A, CAP1, TMEM108, ETV1, PPARA, SETD3, CUL1, PRUNE2, FZD4, OR10V1, SMAD4, ADH6, UTP23, SCG3, HUWE1, SCN3B, CIART, EFCAB7, ATAD1, KCTD14, ADARB2, SPHK2, UGGT2, ZNF81, GPR108, PLAGL1, CHSY3, UBE2E2, AVPI1, CCNA1, PAIP2B, RBBP4, RHBDL2, PRKG1, SCPEP1, BCL9L, ELOVL7, EEIG2, KCNT1, KCNIP4, SLC25A46, DEPDC4, PGRMC2, FANCI, KLHDC9, NDST1, NLGN1, ADD1, TMEM235, CIB3, KLHDC10, ATP8A2, ANKRD63, FZD7, CCL19, B3GAT1, CGREF1, UST, POLR3E, TIPIN, TGOLN2, VWF, WIPI2, USP30, HS6ST2, PARP4, TCERG1L, SORCS1, DMBT1, TDG, SH3BGRL3, ZBED11, KIRREL3, BICDL2, ADGRF5, LZTS3, PRSS56, MROH7, ZCCHC17, TMEM132D, KCNJ13, CDKN2B, MAGEC1, SELENOV, UNC5D, CPNE4, RAB11FIP1, PRRC2B, PLA2G12A, BMAL1, ZNF572, UBL7, KCNMB4, AKR1B15, ZNF709, SHISAL2A, PLSCR2, VSTM2A, RAB19, BCORL1, FHDC1, ZNF251, SYT6, SPATA32, MPRIP, BHLHE40, TXNL4B, FUT5, FAM89A, YBX1, MOCS3, TF, ZBTB9, TRIM39, BRD3, PCDH11X, MYOZ3, PRDM15, NEURL2, SFRP4, ENKUR, DSCAM, MAP4, LY6G6F, EPCAM, SLC6A4, IQCF6, ZNF32, GTF3C3, IPO7, DNAJC24, FAAP20, CCDC171, BEX2, ZFP36L2, BNIP1, STIP1, MTF2, CAMTA1, ANKRD10, OXR1, TWNK, AGBL1, COLEC10, NOX1, RAP1GAP, KDM1B, ID4, LRRC46, BECN1, RNASET2, SERF2, RHOD, CLEC2A, HNRNPH1, PRMT5, MYOT, SLC12A5, ARSD, DCP1A, ALKAL2, SH3KBP1, DGCR8, AFF2, GP9, FITM2, CAVIN2, ADAMTS7, TPM3, IDO2, ITGA2B, CCDC190, TINAGL1, CBX2, SPAG9, EPHA8, PDE8A, KRT222, CIMIP2A, ANGPTL5, TMEM25, MAP2, URB2, DEFB108B, WDR70, CNOT3, VPS35, TGFB1, KCNC4, RAB1B, PAPOLA, AAK1, TTC34, HERC2, BTD, COL10A1, SCRN3, EDN3, ZEB1, PRMT3, PIAS1, FHL1, MORN1, AGPS, ZFP1, LCORL, GLB1L2, CEP135, LHCGR, EIF4G3, B4GALNT4, KANSL1, CLDN4, TDRD5
Column: 41440_2025_2164_MOESM5_ESM.xlsx-3_8_list_of_a1_and_a2-Unnamed_1

Genes (1459): G0S2, ALKBH7, ATAD3A, TGFBR3, CGNL1, CRAMP1, RPL36, SNTG1, NOX4, NRXN3, DDX39A, KLK7, ZNF81, SIM1, STUM, MED22, SLC8B1, DBI, MPI, NDUFS6, NINJ2, ADAMTS20, ANKRD27, YIPF6, ANKRD33B, MRPS5, NSMCE1, BCAR3, SH2D1A, PLPP5, SGCE, COMMD9, ZC3H11A, P2RX5, ALPK2, TTC6, DDX17, TDRD3, NMUR1, ATP8B2, SYNJ2, EXTL3, CCR9, LTB, PPM1D, CLXN, RHOH, UMODL1, RPP30, CD79B, SLC44A1, KLHL23, FAM186B, SIRT7, PEX10, RPS27, VSX1, PIP5K1B, GNPTAB, MAK, EPHA7, TNFAIP3, BFSP1, APOA1, PSMA7, OVCH1, OSBPL5, NCLN, HYCC1, MLANA, ITGB5, NLRP5, HAT1, RHOG, WDR3, LDLRAP1, GABBR1, COL1A1, HOXB3, RIPK2, FCRL1, SLC15A4, GFY, FGFR2, CTSA, PFDN6, AKAP8L, OXA1L, HOXA10, RPUSD1, RPL29, ACTR3C, DCTN2, KLF6, RNASE6, CRCP, PBXIP1, ZNF512, TST, DNAJC1, EOMES, ITCH, RPS6KB2, NDUFS8, DOCK8, DYNLRB1, TOMM40L, ATP2B2, MYF6, CTNNA2, SLC43A3, SOAT2, ADORA2A, GABARAP, DEAF1, MGAT4B, IL11RA, SPPL3, SPATA2, UBQLN4, MCF2, MED12L, SNX22, MKS1, GPSM1, TAOK1, UXS1, CA2, DLC1, TNF, FXN, MBD5, SLC1A7, AKR1D1, ST8SIA3, MAST1, BGLAP, ANGPTL5, HNRNPA3, PRKCQ, WHRN, DDHD2, DNAJA2, AJAP1, CDH1, MGRN1, STK11, OLFML2B, FXYD4, MTMR12, CBLL1, ANKRD42, ZBTB40, VILL, PRRG3, MLX, UBA7, EPOP, MAP4K4, TP53, IDH3G, KDM5B, MLF2, RABEP2, NLRP3, DNTT, RABGEF1, NREP, WDFY4, ADCK1, CHMP3, PTGS1, LIMS2, ZNF292, DNAH6, ZFR2, SORCS2, TTC14, BTN2A1, CYP4B1, PIP, MAT2B, ZNF19, TGM2, PLXDC1, GPX1, SMIM7, PLEKHO1, ATP5F1D, HOXC4, OXR1, HVCN1, TWF2, C6orf132, ADARB2, GNA15, NR2E3, SLC5A6, ADGRF1, TRIM23, C12orf42, GFI1B, PTDSS1, YBX1, RAB2B, BRAT1, SFMBT2, PSD4, KAZALD1, ERMARD, TBX15, TBC1D20, MSR1, CYP26C1, ASAP1, FBXL13, PRSS37, ABLIM2, CCT6B, FGF18, NFRKB, YDJC, CTNS, EEIG1, HAPLN3, DAP, METTL23, MADCAM1, CSF3, MYH6, MAN1B1, ERBB2, DOK1, LDLRAD1, MDH1B, SGSM2, MXD1, LGALS2, ARMH1, MESP1, PDE11A, GLIS2, MPPE1, ALX1, DIO1, PRKCB, ADD1, KIF7, DAB2IP, CNTN6, ZNF501, TPRG1, RELL2, FRMPD2, GABRE, CUEDC1, ITM2C, PNRC1, HPCAL1, BTD, RRAGD, STAM, PRR16, CLN3, HHLA2, PMS2, SIRT2, MPDU1, LETMD1, ULK2, PTS, SIRPD, DRAXIN, ZNF185, PCDHB12, GNB2, FLT3LG, IPCEF1, BCKDK, MIA2, GNB1, DEGS2, CACNA2D2, B3GAT1, SEMA5B, AVPI1, CDS1, ABHD1, STOX2, IGFALS, NOP2, SEC31B, RAG2, TUBB, SLC31A2, NKAIN4, CNST, PSMD3, ERLIN2, UNC5CL, HYCC2, MIA3, CD82, ZFP90, PSEN2, CPNE2, LSM3, GPATCH1, EPHX2, MBD3, LMNA, CENPS, PALLD, FAM76A, PCDH1, ZNF746, GATA3, RUNX3, SLC20A2, NME5, TMEM204, SOX17, FAIM, COL18A1, GPR143, CDC14B, JAK3, DHX16, SIRPG, CCL3L3, RASGEF1A, GFI1, GTF3C3, MAN1A1, MXRA8, SGSH, SERTAD2, KPNA5, RRP15, MYLK2, IL6ST, ABHD8, CPS1, CEP70, LRRD1, PIK3C2G, RASGEF1C, FXYD5, INSYN2B, ABCB9, MUS81, SORBS1, IQCN, ATXN10, GABBR2, PSMD8, ZNF217, FAM53A, PILRA, HOXA5, COPZ2, ZBTB22, HAX1, PTDSS2, LRRFIP1, FANCI, TNK2, GUCY2D, SPACA1, CNTRL, PRR27, TRABD2A, HDAC10, KLHL36, TECR, SAT1, ZKSCAN1, ZNF260, PRCD, PPARD, S100A8, MLEC, NPDC1, P2RY12, CDIPT, LHX9, RACK1, LRFN2, SMOX, RBKS, RETREG3, RAG1, AKAP10, ORC6, PRPF40B, RSPH14, KRTCAP3, IPO5, SIRPB2, SLC35D4, HTRA1, NR1H2, ARHGAP42, CXCR5, ARHGEF18, PELI3, WWP2, ADAT1, ARL4C, HLA-DQB1, KIF4A, SEC61A2, ANKRD30B, ZNF317, CA10, CHST9, COASY, PRAF2, KSR1, PLD4, TP53TG5, TSEN15, MFNG, GZMB, MEDAG, EBF1, C17orf100, PLEKHB2, CHD3, MTUS2, PRF1, TMC8, ST13, FNTB, CNN3, CATSPERZ, DBNL, SSU72, ADIRF, PFKFB3, SF1, PHGR1, COMMD6, ISM2, MTURN, SRRT, SLC16A9, AK4, TTN, WDR82, GFRA2, WDR76, MCF2L, TNFRSF1B, ZFAND2B, TMUB2, HGS, CD22, KNDC1, ZFC3H1, AGO3, B3GLCT, GPR68, LINGO2, APCDD1, FBH1, KLF11, C8G, ZNF674, UBE2V1, EIF3G, BORA, RFX3, CTBP2, SUN1, COPG2, CD72, SMAD7, NFIA, TSPAN18, WNK1, HUS1B, CFAP74, ZNF672, FOSB, TMEM129, DALRD3, KRT71, DCTPP1, FBN3, TPST1, PTBP3, TRRAP, CCDC142, TMCC1, SLC38A2, NOXO1, MRGPRX2, ACLY, CDHR1, ACOXL, MAPK8IP3, NME9, MYL10, TFPI2, ZFTRAF1, MS4A7, NETO1, TEKT2, PARVG, SH2D3A, JTB, CRTC1, ZNF451, ATP2B4, ITGA8, RNF130, AP2M1, PLAU, SSC5D, RALGPS2, PER3, CPN2, INPP5K, SYT12, MGST3, CC2D2A, IAH1, SLC25A22, MAX, IKBKG, CD40LG, CCDC178, TPO, NRG2, C14orf132, LDLR, LHX4, CABLES1, PADI6, TSLIG3B, PLP2, TIAL1, RTN3, PDE4DIP, ZCCHC18, TAX1BP3, PDE4D, ANTXR2, ZNF587B, FBRS, PRDM4, FXR2, VAMP1, MYH11, LACTBL1, SNRPB2, FMNL2, RAB36, TBX21, ILK, NDUFS7, SCAMP2, NPLOC4, PHF21B, ANKRD13B, PRPSAP2, LRRC27, NDUFAF3, MINDY2, TNFSF4, NDUFB11, CKS1B, CDC42EP3, TMEM179B, DNMT3A, JMJD7-PLA2G4B, NAP1L4, PPP1R3E, TMEM229B, FMO1, GABRR1, P2RX4, KCTD12, DHDDS, TRIB2, MARCKSL1, GTSF1, PTPN6, ZNF25, RGS9, ARHGEF7, FBXO33, CLCN6, FAM135B, PHF20, SLC25A14, FRY, ADAM30, STAU1, LRCH3, DNAH12, MYO3B, TAB2, APEH, RPL23, DCAF13, UXT, OGG1, PPP1R16A, TRIAP1, PHGDH, ARFGAP1, PABPC3, PBLD, SCGB1D2, GLS, NARF, RPL31, INKA2, ARHGAP26, PASK, STIM1, SYTL2, THY1, PACSIN1, UBE3B, NUTF2, KHDC1, CLDN10, LCAT, ZNF438, MPP7, LRRC49, CEP95, FOXK1, TMEM132A, CCNA2, HAS1, TUBB1, VWA8, ASPSCR1, TAPBP, PCNX4, CCDC33, IL16, SIT1, BIN3, ADGRG5, TPPP3, ZNF487, HDGFL3, SUPV3L1, CEP15, SOX13, SERPINH1, SMG7, ECPAS, KCTD11, CUX1, SLC26A2, NUAK1, ERAP2, PIGL, NADSYN1, SLC2A5, INPP5E, MYO10, MYADM, UROC1, HSF1, SH3BGRL3, CEACAM3, OXER1, SH3BP2, IGDCC4, ZNF416, NDUFA2, MYC, MYO1A, MAL, PA2G4, CTDP1, WASF2, MYLK, BRD3, HNF4G, MEX3A, MRPS22, SPON2, NAA10, AHCTF1, ATG13, TRIM15, GPR153, NKX2-8, RBMX, TSSC4, TREM1, ELAC1, TRIM42, ARID5B, SLC19A1, CYP1A2, MTNR1A, IL7, ATP2A3, ACVR1, SYT17, DPP6, TUBA1C, MATN3, VAMP3, ZNF621, JPT2, PIK3C3, TMED4, KMT2B, KLHL6, AAK1, MZF1, NPTN, UCK2, PHF20L1, RGS2, PPP1R18, SLC61A1, WNT8B, SLCO1A2, MAMSTR, COX7C, HIPK2, KCNB1, FADS3, DUSP1, IRS2, ACAA2, DCBLD2, HSPB9, ZFYVE28, CFAP45, KLK4, HDAC11, ASCL4, ATP6V0B, HLA-DQB2, PSMD13, RASL10A, CNKSR2, LYPD1, TMPPE, OTUB1, KCNH5, ABCB6, TMEM181, RMDN1, RABGAP1, LMF2, ARVCF, ARPC1A, FCRLB, AGPAT4, SNAPC1, LRRC8C, KHDRBS2, ADAMTSL5, ST7, TBX3, VEZF1, CD200R1, HMGB3, GZMH, MLC1, TRH, SOX7, ELN, RPS15, ATP1A2, LIMS1, HIBADH, SLITRK5, TPRN, TTC29, FOXL1, C3orf52, SLC37A1, COL20A1, CDC25B, TXNRD3, C19orf53, TCL1A, RHOB, EPC2, ZSCAN30, DTNA, SERINC5, DCDC1, FRS2, TBC1D4, PPIB, TSPAN31, TRIM14, RNF121, RMI2, AHNAK, CLMP, NKG7, PDPK1, RAB11FIP1, CAPN14, FAM120C, NAPA, SDHA, CPNE1, NUPR1, ADGRE5, NISCH, ADAM12, DLK1, CSNK1G2, MATN1, JAKMIP2, IKZF1, LHPP, SLC11A2, CACNA1I, IL36G, DISC1, RPL34, SNRPC, EFCAB12, MCUB, PAN2, LEKR1, NPM3, WWC2, USP48, SIX3, FGD5, GDPD3, NF1, ACRBP, KIF17, AKT3, ATF3, RPS2, PDE7A, ANKRD28, BHLHE40, RRAS2, C1orf21, LCK, OR6C74, TET1, TPCN2, ARHGEF2, HS3ST1, TPM3, USE1, FBXL2, DUS1L, ADAMTS7, FCRL6, MTERF3, HCRTR1, UTP4, MFF, SLC30A4, NUDT22, NRCAM, SLC12A8, CABP4, AFAP1L1, GPAM, GIMAP5, ZNF215, ATP6V1G3, GCDH, PLEKHG6, MTCP1, KCNJ13, PLP1, ZSCAN1, PAG1, VPS53, ARHGAP19, CD180, HOXB4, ARHGAP21, DEF6, ATM, BZW2, CRNKL1, BEND3, LBHD1, ID2, FLOT2, ALAS1, FBLN2, CLCF1, RIMBP2, ANKRD30A, ATG4A, UBASH3A, DNAJC4, ZC3H3, SPG21, NCR1, RIMS2, RMDN2, PDE1C, TNFRSF9, SHC1, RFX2, SCNN1D, GNL1, CD27, SSR4, GPX4, VPS28, DHRS1, SPRYD7, METTL8, SETD9, FBXL16, NONO, USP20, ZNF346, OR52I2, PPP1CA, ERBB3, LY9, UBAP2L, FAM228B, DEDD2, ASCC1, AUTS2, PLXNB3, PPP1R14A, P2RY13, PYHIN1, PARP1, ANKHD1-EIF4EBP3, CIB1, E2F8, ARF1, CSNK2B, FBXO41, GAPDH, CYB5R1, TCP10L, USP37, RCAN3, CST9, CTSG, OTUD7A, CERS6, ADGRG1, TMEM205, LSMEM1, CMTM7, CACNA1F, TSSK1B, MLXIP, PLXNC1, BBS9, APRT, MRPS34, ERCC3, SLAMF7, SNX29, FAM111A, ALG3, RIBC2, OR2H2, SLC9A5, ALG13, INPP5A, NR2F2, GLT8D2, GSC2, ULK1, UMOD, RPL23A, KLRD1, KIAA0930, WDR45, ZBTB25, EDEM1, TZMP1, NUBP1, TPPP, ANKRD55, ZNF551, HDLBP, EDEM3, CDH2, NCAM1, TMEM59, ADRB2, LRRC3B, FBXO32, AS3MT, POR, CHKB, KHNYN, PTPN22, PRKCD, A3GALT2, SLC43A2, TMEFF2, NCALD, HAVCR1, KCTD1, B3GNT9, C1QTNF1, PMP22, ITPRIPL1, ZNF569, RABGAP1L, BDNF, CD244, PRR29, CEP350, DMRTB1, C17orf67, PPP1CC, PAOX, FGFBP2, SIN3B, LMAN1L, PDE4A, PPP2R2A, ST3GAL2, COL14A1, OBP2B, FAM169A, MAP7D2, STAC2, GNGT2, PSMF1, PCBP2, NEK7, EPHA8, RCAN2, CEL, LGI2, LRP10, TRIM7, PCED1B, TUT4, MAGEC1, TPI1, PPP2R2D, TYW1, TTC17, VPS52, YWHAH, TMEM184A, FES, TNFRSF25, GALR1, FAM222A, SORL1, CCL25, MBP, EGR3, TSC22D3, CFAP54, NKD2, AVEN, SLC39A3, MLLT1, SRRM3, ITSN2, MROH8, SLC35E2B, DISP1, UBE2I, SCAND3, TMPRSS2, MAP2K2, LOXL4, C1QBP, BRSK2, IKBKB, TFPI, DUOXA1, TBC1D24, ARRDC5, TYK2, TRAPPC13, HMGN3, CCL4, OTOP2, NPY4R, PYCARD, HTR3C, ATAD3C, SELP, TXNL4A, ENPP4, HERC3, CDCA8, SNTB1, RTL5, KLHDC4, PLAC9, FAAP20, POU2F2, VPS13B, PIK3C2B, HMGCR, CFAP46, MCOLN1, TPCN1, SPEF1, LEMD1, MSH2, ZSWIM4, CFAP90, TSPAN32, OSCP1, WAC, NFKBID, TBX4, RPS6KL1, CBX6, VPS37A, TESPA1, ZNF581, TCHH, TPRA1, FBF1, FAM234B, CDCA7L, HLA-DMA, SACK1B, PLEKHS1, INO80E, OLFM1, C16orf78, ACYP2, CACNA1E, UACA, ARMC9, FERMT3, SREBF1, SYT3, NELL2, SLC4A4, EFCAB11, ANP32B, MEIS2, SETD5, BLK, MFSD12, PNN, NRXN1, BTN1A1, ALKBH5, BAIAP3, POLR2F, NFE2, DTHD1, MARCO, WDR89, PMPCA, POLR2E, FCMR, NCKAP1, HHEX, ADAMTSL2, SYCP2L, STK16, YPEL1, PRKACA, SPINT2, UFSP2, MCRIP2, LSM2, MFSD6, SALL1, LEPROTL1, PHB2, SYT6, GALNT9, LRRTM1, TECTA, AFF3, D2HGDH, CKMT2, PRKAR1B, CMKLR1, ZNF428, LSM4, TP53INP1, PPP1R27, TREML1, SAP30, ITIH3, UBAC1, CAMK2A, MYH14, CELF5, CEBPA, PGLS, SPDL1, GATB, GRK2, MYD88, NSD3, VKORC1, FGF1, KCNK6, OLIG1, LRTM2, KIAA0825, GOLGA2, ATMIN, THAP2, PIH1D2, PRKG1, TCF7, EIF3L, TBXT, ZNF891, CDK19, CLIC6, NAA16, MDM4, PTGDR, UPF2, CALCR, PRDM11, DACT2, PARP11, PSPC1, VPS51, RNF216, IL20RA, INPP4B, METRNL, CCDC85C, TICAM1, KRT78, NDUFV3, EEF2, COPS9, FADS1, GLYATL2, MSANTD1, DDB1, ERCC8, EGFR, C1orf122, ERICH5, MAPKAPK3, EHMT1, MGAT3, SORCS1, RPL39L, PPARG, PEAK1, SLC8A1, ATP5MC2, EIF3K, ZNF625, CRIP1, TNNT3, VSIG8, ITGB3BP, AKAP12, DGKA, CALU, TMTC1, LMO2, PUM2, TUNAR, RAB11FIP4, NSUN5, SLC26A5, RGS19, SETBP1, SCAPER, SMKR1, HPSE2, LARGE1, CNTLN, AP1G2, KDM6B, STX16, RAB40C, LAMA1, TNN, ADORA3, RER1, C5orf34, KRI1, CMTM3, PUSL1, P2RX1, BASP1, CIT, CAPN1, FAM53C, TBC1D2, GHRL, FASTKD4, VEGFB, CEP120, ANKFN1, PNPLA2, SNX17, UBR2, CYB5R3, ATP5IF1, LTBP3, LRSAM1, ZDHHC8, PSMG2, CELF4, MLLT10, DCAKD, USP40, BANP, KCNK12, PKM, CD2, KLF13, NR4A2, LYPLA2, TMEM108, POLD3, RUNX1, UBE2J2, TMEM43, SHISAL2A, SCARF1, LRRC9, MXI1, CRLF3, MUC21, RPL28, CAMKK1, EFHC2, APH1A, FLT4, ATP5F1A, SLC4A8, CSHL1, HECTD2, SIGLEC9, ITGA6, ZNF404, SERP2, MTERF4, HOPX, SAMD3, ZNF862, STAT4, NLGN2, LMO7, CREM, WNT4, MMP23B, TSPAN9, INF2, PDHA2, ETAA1, SARDH, BACH1, SCN8A, TRPM3, ATP5F1B, XPO5, GHRHR, XPO6, TMEM86A, GFRA1, TMBIM1, ATG10, NINL, RIMKLB, TMEM219, CYTH4, CFAP65, DNAAF5, FGD1, CAMK2D, PICALM, UBR3, CMC1, TRIM40, PIDD1, NOL4L, STPG4, TCF15, PIGC, ACSS2, PDE4B, BACH2, PTCHD4, COL23A1, ZFHX2, RFXANK, TSPOAP1, ITSN1, LCOR, KCTD20, TCERG1L, SMIM14, ANXA7, AMPH, SH2D1B, FOXR1, HIP1R, KMT2A, TFAP2B, SEMA5A, GLI2, CCND3, ARFRP1, RYR2, AREG, INTS6L, SPTBN1, AGFG1, DLG1, PIKFYVE, EPN1, PAK6, NGEF, SLC25A11, HM13, MAP4, GNAS, REEP2, S1PR3, PFKP, KBTBD6, UTP23, ATP5MF, CLEC19A, LAT, TTC39C, LUC7L3, TSPAN2, TTC9C, LOXL3, BORCS6, TTC38, SNAP91, TPM2, ARHGEF1, ST6GALNAC3, WNT2B, AGAP1, PPP6C
Column: 41440_2025_2164_MOESM5_ESM.xlsx-3_8_list_of_a1_and_a2-Systolic

Paper: PMC11972964 (part 5 of 7)
